Paper: PMC7071645
Gene lists read by software from the paper's tables and supplementary files (Rummagene). Names were converted to human gene symbols, whatever the organism studied; row order is not kept.

Column: 13148_2020_Article_820.nxml--Gene
Caption: two blood-based cohorts. In fact, we observed a significant negative correlation (r = − 0.**3**)  Probes from the top 100 results in the Discovery EWAS that were nominally associated with PTSD in a combined PFC analysis of dlPFC and vmPFC samples from the Brain Bank CohortGeneCHST11FBXL7PHACTROR2AG1C12orf34F9
Genes (7): AHRR, BBS9, CHST11, G0S2, NCK1, RCCD1, TMLHE

Column: 13148_2020_Article_820.nxml--Unnamed_0
Genes (5): CHST11, F9, FAM222A, FBXL7, OR2AG1

Column: 13148_2020_820_MOESM3_ESM.xlsx-TRACTSPP_Trim_LTPTSD_EWAS_SmoSa-Unnamed_0
Caption: Additional file 3. Replication of top EWAS resultsin the PFC of the Brain Bank Cohort
Genes (58): ABCB4, ADGRD1, AHRR, ALDH8A1, ALKAL2, APBA1, APBA2, ARAF, BBS9, BCL11B, CAMKK2, CHST11, CLDN11, CMTM4, CREB5, DHRS13, DTNBP1, EBF3, EPB41L1, ERI3, EXOC6B, F9, FAM222A, FBXL7, FUNDC2, G0S2, IGSF9, MAP2, ME3, NANOS1, NCK1, OR2AG1, OR5AP2, OSBPL6, PFDN4, PHACTR1, PRDM16, PRKCB, PRKG2, QTGAL, RCCD1, RPTOR, SGK2, SLC22A23, SLC24A3, SLC45A4, STK39, SYCE3, TBX15, TESC, THOC2, TLX1, TMLHE, TRIM26, TTLL9, UGT2A1, ZBTB2, ZNF334
